Paper: PMC10983874 (part 5 of 7)
Source: Rummagene, which extracts columns of genes from supplementary tables. Genes are given as human symbols even where the study used another organism, and not in the table's order.

Column: media-4.xlsx-Random_Subsets-Set_7
Genes (2278): SNRNP200 PAK3 LRP2BP CYFIP2 CDH10 GABARAP SMARCC2 CD40 ATP11C EEF1D SLC5A2 TRPV4 NEK10 ABHD14A GPR155 TSC22D1 NCLN BEST1 KCP HS3ST5 DCAF6 PPARGC1B PRKAR1B MYPOP KHNYN ACP2 VAV1 STRN4 HAUS3 GSTO1 C11orf24 ST7 ADRA2A UBN1 EIF2B2 PDZRN4 TTLL12 MLLT10 ETV6 RORA NFYA GALNT10 B3GALT6 SNCA DRP2 FUT9 RPUSD1 RSRC2 ADRA1A CHRDL1 MATCAP2 FERMT2 CABIN1 STXBP5L ZNF282 CYB5D2 APLP1 MAP6 TMEM182 PPP1R3E ABI2 DDR1 ZIM2 ERC1 EPB41L1 SLC46A1 HNF4G RLIG1 LYPD6B GFAP STK11 FILIP1L PLXNA4 PHRF1 DSCC1 WEE2 FILIP1 TRPC6 POM121C ANKRD11 AQP4 GABRA2 WDR17 SH3BP5L SOX13 ADAM10 EVL HRH3 CABP1 GLG1 DCTN4 GALNT1 ZC3H12D ATMIN GDNF SF3A3 EML6 NXPH1 COL4A1 MNT NFAM1 PLEKHA5 KLHDC2 GRB2 SAMD4A HIPK3 ENOPH1 HIF3A SLC24A3 C22orf31 RABGGTA ARHGAP29 QTMAN SDC3 FSCN3 F3 ATP2C1 ARHGEF12 CDK14 VPS37B EIF2AK4 PABPC1L2B ATRNL1 PDIA5 HMG20A PIGC TMEM213 CAMTA2 KIF1B CLIC1 PGM2 NELL1 GGA2 SGIP1 CCDC9 RBM8A HNRNPH2 SPI1 TMEM229B FAM76A GINS3 SEZ6 AIDA PSMD10 PDPN GCC2 AK5 ITPKB COL12A1 ZMYM2 NAV2 CIAO1 CHRNA1 ARL6IP4 PLIN4 GNAI2 FAM178B RFC3 CSNK1A1 SPDEF DGKD WNT5A MLC1 EFCAB5 RPE PYGB USP54 HEY1 ROM1 CCDC3 TSEN34 CDK5R1 ASGR2 CACNA2D2 QPRT ZMYND15 PAQR4 CDC34 LRRC37A TMEM9 RASGRP2 QPCTL CELF4 IGFBP4 CDC27 CAPN7 WASF3 DENND4C STRN C12orf43 GIPC2 NECAB3 TBC1D7 TSC2 RNF112 MAP7D2 ZCCHC14 ALG14 NRXN1 WDR70 PCNA TAF2 POGK FLRT1 SUPT3H BEND7 ANKRD9 GNB1 TRIO STAT6 ZNF706 DENND5B SLC22A15 HIC2 CARD9 DFFB ZFAND5 TEAD3 TRIM29 HSD11B1L GPRC5C SLC6A7 RAB4B COLEC12 MAPT FAM177B ORMDL2 RAP1GAP2 PSMF1 BDNF BEND6 ZNHIT1 REXO4 C2 EFNA1 SIPA1 LGALS1 MAF1 CIRBP EML1 CACNG2 SLC16A14 PSMG4 SHBG LRRC28 ATP6V1H RSPH1 HNRNPH1 GAB1 ATAD2 DOCK4 TRNP1 IFT46 GPR176 FUT2 SLC22A8 ZDHHC23 BZW2 SIRPB2 SPOCK2 MTDH AP1G1 ADPRHL1 SGMS1 NPTN TLE4 CRTAP CAPS GCK SEC16B GALNT8 CD38 PCDHB6 CTU2 WDR26 PXDNL EIF1AD MED21 MOGAT1 PRKAG2 HSPH1 ARMC9 SEC61A2 BNC2 ACTR6 KHDC1 ELOVL1 B4GALT2 ANGPTL2 PSMA2 PLSCR2 SHKBP1 ATF5 ITGB5 ACRV1 CHD7 ALKBH8 RIBC2 MS4A4A FOLH1 PSME2 TMOD2 TBCE DRD2 RHPN2 DUSP12 ZBTB1 HIF1AN KLF16 MAP2K5 POP4 TBK1 MTMR12 CHST3 SYT11 ST18 RHBDF2 APLNR RIT2 INO80D SIDT1 RAB2B CHLSN NSD1 ABCC10 SLC7A8 PPIP5K1 ANKMY2 SLC30A3 POLR2J CCDC43 ITGB8 ZDHHC8 VEZF1 MFSD11 GABARAPL1 NCOA7 IPMK CUTA PTPRS PLXNB3 CCDC142 F11 SH3GL1 MCHR2 PPP4R1 ZNF704 INSC REEP1 VPS54 HAP1 C1QA DAB2 ZNF471 UBAC1 COL4A4 SSBP3 LRRC4B GRID1 RNF157 DGAT2 TMEM17 ATP8B4 AKAP12 SLC39A13 PIGU JAG1 MEF2C NRG1 CCNB1 LAMC1 KCTD10 TNR AOX1 PCSK4 LRRC17 ASB15 SCLY MAFB RNASEH2C PHACTR1 PAX7 KBTBD6 ARHGEF10L COL5A2 SHANK1 SAFB2 ARHGEF16 EGR1 DHPS SCAMP5 CLDN16 TMEM63B ZNF341 WFS1 NIP7 JARID2 CC2D1A NHSL3 DUSP19 ZNF486 CRISPLD1 ATP13A3 LIMS1 TBC1D2 DCTN5 SLC39A11 FKBP2 CHRM2 RGS14 BCL7A C1orf198 ZSCAN18 FADS1 TNFAIP8 FAM149A DYRK1A CCDC78 LCLAT1 ZNF217 PDE1C KCTD21 HNRNPUL2 VCF1 ARL16 PRICKLE2 LILRB3 ELOVL5 CAND2 ELK1 ARHGAP12 RHOBTB1 DPP9 STEAP1 RASSF7 AZU1 LPAR5 CHUK ZFX SPTBN4 MYO5C SEC63 PCDHGA10 HEY2 SLC8A2 DLGAP1 LRRC25 SFSWAP VPS26A PLCB4 SLC6A1 MAP4K1 NRXN3 TFCP2 PON1 AXIN2 HYDIN PAK2 SVIP CTSS TLE3 PLAA YAF2 LPIN3 CADM1 LDLRAD3 ARHGEF26 RBMXL1 ARPP19 TNFRSF18 ZSCAN12 ASCL2 VIM IL12RB2 PIGK RAC2 FLOT2 IQGAP2 FLT1 TJP2 SLC35F4 MBOAT7 TRA2B LAMA1 PEBP4 PSAP CPSF4L RP1L1 FBLN1 NKAP TAOK3 CES4A IL13RA1 EIF5 MCC SOBP MEF2D TIAL1 GDAP1L1 ATXN7L1 TRIM6 MORN3 CKLF NRG2 LRP3 GEMIN5 ZBED5 AKR1E2 TIPRL PLEKHM3 LHPP SNRPB CTRL FTL PKIG FAM181A NPC2 PPA1 SEMA3B CSNK2A2 ZNF846 BLOC1S3 LARP4 NCKAP5L KLHL12 GNAS CLDN7 CDC42BPA ELL ARHGEF37 GPR132 ZNF30 SNX3 GRHL1 HOOK2 ZNF135 RAP2A HSPB1 PCDHGA12 PXDN MAZ CPO ZNF664 ZNF804B GSK3A TRIB3 RFX7 CDH2 MED8 HPN TAS1R1 FRMD4A MMD IFITM2 MPDZ RGL1 LOXHD1 MED20 ECD DMTF1 CORO7 S100A1 DDAH1 SNRNP70 SPATA13 ZFHX3 JTB AKAP5 DUSP2 PTGR2 TBCC GABRA6 IFT172 RILPL2 TFAP2C LTB4R TMEM106C CLTC PTGIR RAPGEF6 TMEM176B BLOC1S2 AQP9 PTPRJ S100A13 NUDT10 MTRR SSRP1 ANAPC5 RAB35 EEIG2 TXNIP CD163L1 KEAP1 COL21A1 CNRIP1 ABHD12 RSPO1 B3GALT5 P2RY1 ERCC1 TUBA8 VPS33B TMEM170A TRIM59 ST3GAL6 STON1 TEX264 UBQLN4 SLC27A1 ERMAP NETO2 FAM13C DSG2 CDH19 SLC45A4 ZNF671 FSIP1 IRAK4 MYO6 WDR86 CDKL3 NOVA2 ZNF420 AHSA1 NUP210 STUB1 RBPJ ZC3H12C HDAC4 EHD4 CORO2A PNMA1 DNAJB9 NT5DC1 RHOQ ITGA5 RAB9A TCTA FRYL IGSF8 PCDHGA1 CHI3L1 SMARCD1 DCAF11 GPR17 GLRB TNRC6A RPA1 KIF12 PGM2L1 ALG11 RASGRF1 DKK2 FXYD6 PRPF8 AP1S1 TSPAN8 LIAT1 MST1R MAST1 PABPC1L2A PPP2R2B LSAMP PLEKHA2 SLC48A1 ITGAX CSTPP1 MPPED1 FBXW4 IL17D BUD31 PURG SUMF2 ZNF133 GOT1 VEGFA NFKBID SLC39A4 GRB7 DYNLL1 ANKRD54 FXYD4 POLH PPP2R2C SYBU TP53RK SGCD PRKCE OPCML CHST10 QSER1 CSRNP3 TNKS2 TSC1 NLRC3 GRIN2A YAP1 ERGIC1 DAPK3 PDE8A TP53TG5 RFX8 NLRC5 LPAR6 CBLL1 APOBEC3C EDC4 PLD2 VKORC1 ATP6V1C2 MERTK MYBL1 NBEAL2 FBXO36 CLOCK ZNF860 CRNKL1 DCAF5 TTC23L HYOU1 DOCK7 SRCIN1 TRIM11 ANKRD29 SLC41A1 DDT CCT8 CORO2B LDHA PLCB1 SF3B4 RAB27B AKR7A3 LMAN2L GALNT9 MORC2 PDGFC CACNA1I ATP6V0E1 TRDMT1 TRIM22 P4HA3 PRR19 C1QTNF2 VPS37A SLC12A7 SLC7A7 PLCH1 MTF2 ARL11 KIF3B FJX1 BRF1 HECTD3 CYP2J2 CLDN14 FAIM SGSM1 MINK1 POLD2 PTMS RASGEF1A TLN1 E2F1 INTU ZFYVE27 ZFP36L1 NUP85 BAZ1A HNRNPL MEF2B ESRRB RBP5 RGP1 CACNG3 FLI1 TFCP2L1 XYLB BMPR1A BIRC2 RPH3A SEMA3D VDR RANBP9 GFOD2 RBM6 BHMT NNAT TG CD9 FGR CRELD1 ARL4D USP45 INPP5D ZNF784 RNF130 CDH12 TYW2 RYR2 TMEM86A VASP ATP2B3 DRD4 C9orf85 CORO6 A4GALT PDLIM2 SLC29A2 TRIM5 ADAM22 EYS ATF3 FCER1G FYRD1 PRR4 SPON1 ATG16L2 SCAMP1 CITED2 NOL10 LGI2 CC2D2B TLL1 SNUPN RIPK3 THRAP3 TIGD1 ZNF518B USP48 GABRA4 GNL2 GSG1L CDCA4 DDX51 PHF21B ARAP2 CPEB2 CCNB2 SMURF1 PLTP VEPH1 RNF111 CIB4 FAM149B1 PCMTD2 FGFR3 C2CD4C SLC24A2 PSTPIP2 MANBA THSD1 CAST SLC12A5 MAP3K9 KCNH6 CNN2 AIRIM SPEG RALGAPA2 ARHGAP10 RNF167 QTGAL TFEC LRRC4 TCIRG1 FNDC4 RIMKLA RBM19 MBNL3 GAD2 MOSPD2 KIF5A NWD1 OSBPL9 FKBP1B ARID1A KBTBD3 SEMA5B DEPDC5 EGFR SPOCK3 EFNB2 HRK STARD10 SRGAP1 PSMB2 POU2AF1 FGF14 PLEKHH3 INPP5E CCDC57 SCCPDH SLC15A3 ICAM1 ARSD BTD KCNH2 NAA16 EHD1 TANC1 CALHM1 CNTNAP1 DCLRE1B ATP11A DIP2C FAM151B EBAG9 ABCC11 PON3 FGFR1OP2 MDFI APEH EPHB6 PPP2R3A TDRD9 CYP4X1 SFMBT2 HECTD2 MYBBP1A SNAI3 WTIP ARPP21 ADK DNAJC2 STAMBP ASB8 SDCCAG8 HMSD FANCM SSBP4 MSH6 PLEKHA1 LSM6 LRRC55 DLG3 BANF1 BAG3 TMEM184B PTPN9 CDH9 PCGF6 ABHD12B CLEC12A SUSD3 TMEM98 HAUS7 DENND1C METTL3 SYT16 FER FARSA WNT10B TTC29 TTPA PRKCB CA14 LAMA4 NMU NCAN DPP6 SLC29A4 CD33 FBXW10B RIMS1 SLC4A3 IL1B R3HDM1 ZNF652 PALM3 SLC6A13 RET SF3B1 STK32C OAF DDX17 GABRG3 ERP29 COPE MRAS TAF4B TNFRSF13C PALM MGAT4A MUS81 MIDN NDST1 PDZRN3 MVK LMTK3 MLXIP RLBP1 RASAL1 SH2D4B SIRPB1 DENND1B NTN5 LTK ZNF185 NEK7 ZNF557 ATP1B2 NKAIN1 FCHSD1 HBA1 ZBTB46 CACNA1G PNCK CCDC28B TTC7B SACM1L PFN2 COL13A1 ZNF394 ZNF777 TUSC2 RINL C9orf43 GALNTL5 FSD2 MLF2 RNASE6 ROPN1L XPA GABRB3 PPP1CB FZR1 ITGA9 IKBKE ARL8A ARL1 ADAT1 KCNJ13 PANX2 SEC14L5 RASD1 SPAG8 RXRG PKP4 MYBPHL GAN PCLO TMEM179 POU3F4 SIGLEC8 TASP1 COL4A3 SCG5 TYK2 TIGD5 LPCAT2 SLC17A5 SUGT1 ZCCHC2 NAE1 ACOX2 TOR2A TRIP13 DNMT3B FBXL2 ORC6 LSM4 RBM33 STK4 ARHGEF11 NUDT22 PLD3 THAP5 FER1L5 CCDC6 GMFB ASB2 USP6 CBX6 KCNMA1 CNN3 N4BP2 TRIM46 FBXL7 SEC14L1 FPGT MNAT1 NRN1 CRHBP TPD52L1 PITPNM1 HSPA2 GPN1 ANXA6 SMAD4 TMEM81 UNC45A NUFIP2 NPAS3 CAB39 SYT2 RAB30 FOLR2 FN3KRP APOL2 FUS SEC24D RPP14 NCOA6 GCLM TMEM26 LIFR GLUL TGIF2 MYL3 DCP1A EGLN2 ITGB2 SH3GL2 PTPRA TPD52 KCTD6 MYO9B TRIM45 IFT56 TMEM196 HMGCR SMO CTXN3 ABCG4 DBNDD1 TRIM73 DRC2 ATP8B1 RECK APBB2 GNRH1 PLEKHA4 TLK1 PRPSAP1 CHST15 KCNC1 IWS1 DNASE2 SPMIP5 B3GAT3 CD244 POLR3A PTPN6 SLC22A10 MIIP PEX26 NFIC DAGLB PEX6 IFT54 ANO4 RGS8 PBXIP1 FAM171A2 TMED9 RNF146 PSPN MED10 DOK6 ZSWIM3 WDR6 MSH2 MAP2K4 TAC4 LMBRD1 NRF1 FAM171A1 AP2A2 HCK ELMO2 DENND3 MAP4K3 NADSYN1 LRSAM1 SMARCD2 DHX16 APBA2 IL4I1 STARD4 CCRL2 KLHL24 CLDN1 NBPF10 ROBO4 SMTN ROS1 CHMP4A BCAP29 GNG12 LRTOMT EVC2 KHDRBS1 SVOPL SEMA4D ZNF184 CROCC ARHGAP44 CNNM3 UCKL1 LZTS1 TMTC2 GLYR1 DNALI1 DBN1 KLHL23 HPCAL4 LRTM1 MYO18B SIAE CD81 AP1G2 ITGA11 STAU1 UBE2L3 NIPA1 BTBD19 ZDBF2 FGFRL1 PSMD9 ARRDC5 DOCK5 SYNRG NAA40 POU2F2 CC2D2A GNG4 POLR3F MAP3K6 TMEM14A CACNA1B IQSEC2 TMEM220 PLA2G6 USH1C DERA CTNND1 ARHGAP33 IQCE FBXO42 AGBL5 DNAJC10 RNF135 MATN2 CCDC85B PNRC1 TNFRSF10C ENTPD3 ROR1 FAM81A KIRREL2 GLIS3 HPS1 CDC50A SYNC PAQR7 KCNK10 APH1A ZNF654 SGK1 ADAP2 EIF4EBP1 MCFD2 CALR OGFOD2 XKR6 DTNA RNF207 B4GALT7 KIFC2 CHMP1A AHNAK2 PRDM16 TBL1X PRDM11 SECTM1 EPN1 PRDM4 ISG20L2 ARPC4 TET3 LRCH3 ARCN1 MYO1B FOXC1 POLR2A MASP1 LYNX1 ZKSCAN3 FBXO10 MAPRE2 PHYHD1 SNAPC4 SYNJ2 SLC7A3 KIFAP3 USP5 DNAI1 CASP8AP2 DZIP1 LMO7 LPAR1 LRP1B TTC7A PBX1 ARHGAP23 SNTG2 DNAJC22 CAPN11 LEKR1 WIPF1 DDX42 FMNL1 DUSP8 MTUS1 ITPK1 PPEF1 PDE3A ALOXE3 RBCK1 RANBP1 CDHR3 CUTC TTC9C RIPPLY2 CDC6 BNIPL GPSM2 CDR2 PAPLN SLFN12 ST6GAL1 C1QTNF3 TAOK1 CHPF2 DTX2 THAP2 NLRP12 GNAQ EZH1 PDCD6IP DDX55 PDGFB SLC35E2B LRP8 TMEM129 CATSPER2 POU3F3 CDK2AP1 HOMEZ MYO3B UNK CDK10 PXT1 SH3BGRL2 RHOG GPR84 DPH2 ADORA1 TRA2A PAK6 TBC1D4 PEX14 BRD4 POLD1 NXPH3 ZFP36 PLA2G15 MED4 LRGUK DDX41 FOXG1 FMN2 JUNB SLC33A2 CDK12 RCN3 SLC35E1 CLIP2 DBNL PTPRN KDM4C SLC11A2 ADAMTS8 CLSTN2 ZNF770 SEZ6L ST8SIA3 CSPG5 MCM9 PDZD4 SLC38A2 EED LRCH1 CPPED1 TSPAN13 GNAO1 ZNF438 VRK2 SH3BP2 TMCO1 ADAM19 IFT140 PDE6B KBTBD11 ZNF684 CDH13 ARMC2 RGL2 NINJ1 FHL1 TBC1D14 UNC13C APPL2 SRRD TMEM170B PPP1R1A MXI1 KIAA0753 IKZF2 ABCA4 FKBP5 TRAF5 LRRC27 GNPDA1 ZNF608 PAMR1 DYNC1I1 LCP1 CELF1 SYNCRIP TCP10L CPD AKIRIN2 NIPBL NRP1 ZFP91 ENHO USP19 COL24A1 PLEKHA3 KBTBD8 ZC4H2 BLTP3B ADCY1 FSTL4 TEKT5 SORT1 STX18 MTMR10 LY6H RXRA EID2B CMTM6 CMPK1 SETD3 TRPM1 SYTL5 FAM161A CACNG8 FGF17 ITGA7 SALL1 DLGAP3 HS1BP3 S100A14 WDSUB1 C1RL NEGR1 CPNE5 GOLGA7 GPR161 SLC5A12 ANKRD13B GSTM5 ACOT8 FRMD3 AIP SNPH CHURC1 PPRC1 MEN1 HMGXB3 TRERF1 PI4KB GRM7 ZNF230 SLC2A14 FOXO3 COTL1 SMC6 AKT2 ZNF544 TRIM32 PIGV MEX3D IFITM3 RHOH MBD1 PHPT1 WRAP53 GABBR1 EFHB MSL1 SPAG5 C20orf203 PMS2 DAB1 ATAD2B OTUD7B POLL AOC2 GPC1 CSMD3 PSME3 KANK2 FBXO9 DST INPP4A RTN4RL2 NPY1R TRAPPC3 MSI1 DCTN1 CYP3A5 C14orf119 SERTAD2 SPDYE6 CBX1 ETNK1 ZNF592 TRIM67 TUBGCP2 SLC1A5 TMEM204 DBR1 CHRD NUCB1 DAAM1 CIDEB TUB CTNNAL1 FBXO45 PSMA5 COL9A2 C1orf52 UBIAD1 NFE2L2 CNTNAP2 THUMPD1 CELF5 IL18 SYT5 ZFYVE1 HPS6 DET1 CD164 STK24 COL8A2 HSD11B1 STK32A ZBTB48 DCAF10 ERLIN1 GPATCH1 MAN1A1 USP46 UBLCP1 MSN ERBB2 TBCB CNIH2 SMOC1 TESC MAP4K4 SLC17A6 RGS6 MAG CSF1R MARK1 NUDC PRTFDC1 CNDP1 DUSP16 BAZ2B TGFB2 GALNT2 GEMIN6 AP3D1 SSTR2 INTS4 PLEKHM2 NOLC1 HACL2 SERPINF2 PIP4K2A ENTPD5 PLEKHO2 VAMP2 RFX3 ANKRD16 ADAMTS3 ITM2B CA7 RASA4 ARL6IP5 PPP1R16A AFF3 VOPP1 STIP1 STIM1 SPRN CMKLR1 MIA3 GLI2 MUC4 TALDO1 NANOS3 FKTN HORMAD1 CANX PPP4R2 GNB1L NPHS1 ST3GAL5 FAM153A HCN4 SKI IPO13 HEATR6 USP49 UBE2M APOC2 LUC7L3 RUSC1 IFT20 RBM17 ARHGAP6 FABP7 C1orf87 NXF1 GRM2 CNBD1 TOPBP1 CDH6 MAP7D1 C4BPB FXYD5 WWC1 HOMER1 MTF1 ZEB2 PRKAR2B IVNS1ABP GALNT14 ARFRP1 HCN3 CSTF3 SLC22A23 GPC4 PAN2 C1GALT1 ESR2 PPP3R2 COMMD7 CACNB1 TRAPPC6B HERC1 ZNF124 PLCD3 MORN5 PPFIBP2 RFX1 C6 PLK2 LCTL TMEM64 PIK3R1 ABCB4 EXT1 KCNH1 GCNT2 RHCE PATZ1 STMN4 GLMN THRB TEAD2 OXGR1 KIF18B ZBTB11 DEAF1 CDH22 KIAA1755 NBPF1 GOLGA8B SLC30A10 JAKMIP3 MCF2L2 HP CCDC25 C19orf38 RHBDD2 UHMK1 PPP6R2 RP1 SFI1 HDAC3 HIRA SLC6A16 ZBTB24 IQGAP1 ZNF441 WDR31 RAB42 TFR2 RAB3B UNC50 MFGE8 IL1RAPL2 HIRIP3 B3GALNT1 ECE2 MAPK4 RIMS2 RIMKLB DYNC1I2 CEP70 SLC22A25 FAM124A VPS53 SV2A ZFHX4 TRPV3 SLC2A9 MMP21 SLC29A1 SMG7 PRR11 BIVM PODXL2 DNAJC14 RGS20 ABHD1 ARHGDIG ZNF283 CASP2 AQP11 PCBP3 DDX50 GPATCH4 INA BRD7 GBA1 BSCL2 PYGL PFKFB3 YIPF5 CCNYL1 ZNF778 TTC23 KLF9 PCDH9 PLRG1 RPN2 SH3PXD2A DNAI2 SGSM2 ITGAM RNF182 SPAG4 CD83 NEK2 PSMB7 NPY5R DHX37 BCAS4 DIAPH1 LRRFIP1 DNAH11 FAM131B SYP MYCBP2 TNFSF13 MED11 TRAPPC1 KDM4D AMBRA1 GABRB1 RAB19 NAA50 GPR26 DPM2 RNF216 POU3F2 RRP7A ADAP1 EPN2 HAS2 TMEM156 WAC CCDC74B IMP4 GPR88 NGF TULP4 C3orf38 VEGFB VIPR2 GSN USP11 EEF2 BHLHE41 CDK18 SYK GAS2L1 IFI27L1 TCAP LRRC20 PTGER3 SMARCB1 TRPM4 KPNA2 FBXO16 EYA1 AASDHPPT AHDC1 GSTM4 CDCP1 IL17RD EXTL1 COPS6 PTPRE CYP1B1 RGS7 EPHA6 OSMR UFSP2 RNF13 FURIN PPP2R2D GPR68 EP400 PTBP1 RNF166 E2F3 NPHP3 CTXN2 TLR3 CHAF1A RASAL2 GFPT1 GLRA3 GRIA3 ARHGEF1 HERPUD2 SLC7A11 KPNA3 CIB1 PPFIA3 CDHR2 GMPR2 AP1S3 CSNK1G1 CYTH4 KCNK13 PPAN CALM1 RGS16 ZNF391 EFCAB10 ELAVL2 UCHL3 PIGQ FOXK2 POU5F1 GLTP GPR20 FKRP KIF2A CD7 SNED1 AHCTF1 STX1B KRABD3 SPPL3 GLIPR1 COL10A1 GIPC1 PSMG1 PRSS55 RNF19B JOSD2 NPTX1 KCNJ2 CDYL2 BAG4 VPS36 SLC4A7 PGAM1 SNX21 CCNL2 MPG ULK3 ASAP2 GCNT4 ENDOU FAAH PRKG1 ANXA4 NDP ZNF146 ANKHD1 MED13L LDB3 FZD3 LCN15 GDI2 ALDH1A3 SUGP1 KLHL26 WDR74 GLT1D1 BTBD10 CAPN3 IP6K2 STIL DNAJA1 SHD NOS1AP PARVA DNAH17 KAT2B CREB3L2 TOM1L2 CMYA5 CHAD NPM2 ERRFI1 SEMA4A CCDC149 ANXA11 JKAMP HECW1 PPM1A ACAP2 TOM1L1 SPAG7 SLMAP PGD MOCS2 SOHLH2 CEP152 STK16 MZT2B TP53INP1 AAMP MAL2 CX3CR1 NCAM1 RNF213 HSD17B14 ZNF232 GNG8 TMEM37 RPA3 ACTB BAZ1B SHISA6 CYP19A1 MITF NFKBIZ CLK3 AANAT UTP14A CERK EPB41L3 SMPD3 NCAPG2 ALKBH6 MAP3K8 ZNF416 POU4F1 UROD PPM1M P4HA1 NFX1 GTPBP2 MBNL2 ADRA1D SEMA7A PHACTR3 UBE2B RYK SESN3 SYNE1 SFTPD CBX5 DNHD1 PHYHIP DCTN3 LGI1 ZNF134 MX2 AVPI1 USP35 SLC35A2 RFWD3 GNG13 RBP1 IL17RA DROSHA EXOSC5 ITSN2 ALPK3 ZNF821 PITPNC1 NPAS1 PHLPP1 DSCAML1 CTDSPL NARF CENPK SLC44A1 IFT122 PDCD5 RAB43 CRYL1 WDR54 COL20A1 NHERF1 QRFPR DKK3 RWDD1 TLE6 SLC11A1 DHCR24 KLHL3 CASZ1 VSX1 SRRM1 EML2 ARSG SHISA5 SH3RF1 TTYH2 ATOX1 UBE2G1 SCD5 WDR27 CLP1 CAPZA1 SLC22A3 NKAIN2 EXOC4 RAB11A ELMO1 INPP5B PIKFYVE PTGIS SIRT6 ANKRD28 PQBP1 QKI VMA22 RABIF MFHAS1 SOX21 MAT2B RALY IAH1 SDAD1 SUPT16H PLXND1 PIGP OLFM2 PTPRN2 ELOVL4 SOX15 PLA2R1 SPG21 ORAI3 KLHDC8A DTX3 TRIM23 MNS1 GPR27 TBC1D12 NCF1 PLA2G4C SLC38A10 ENPP2 NUDT16 CNTN3 CDK16 MBTPS1 TPM4 CNTN6 OTOF USP42 LZIC ARHGAP25 CHGA SDC2 MED19 FGL2 ELAVL3 MAGI3 SCAMP2 SMPD1 SPAG9 CLIC6 SET TOP2B ATP2B2 KY TMEM54 COG6 ATG2B SYCP2 ATP1B1 LGI3 FAH ENTPD1 FAM53C BFSP2 PRPS1 RNF123 ZC3H4 JDP2 ALDH3B1 THY1 DAPK1 ANKRD42 FAM184B HDGF NECAP2 CASP5 SIDT2 CAPN1 CAPN2 API5 ENSA COMMD3 CD44 ACTN2 SHISA9 STRAP CCDC120 SCRG1 TMEM60 PAK1 LYPD5 PNMT TAPBPL RASL10A FPR3 TUBGCP4 P2RX5 CYB561D1 LLGL1 PCMTD1 MEIS2 GXYLT1 SAV1 EML3 RNF141 ARHGAP39 EYA3 NKD2 ACTR1A C2orf15 ZNF160 HR GLT8D1 FBXO33 SLC41A2 MON1A SHC1 CLEC16A IGF2BP2 DPEP2 ATP10A TUBB2A USP36 HOOK1 LHFPL1 TIAM1 SLC4A2 WFDC10B ZFAND2B ZNF277 SLC6A17 CLIP1 AGPAT3 DUS1L APPBP2 ZNF33B NRGN PSMD1 PPIL6 SPARCL1 DNASE1L2 LLGL2 LGR6 FNDC3B KCTD13 ZMAT2 RBM47 CPXM1 SLC37A1 CTNNA2 ATP6V1G1 KIF24 TM9SF1 CKB SYCE2 PLEKHA6 PWWP2A KDM1B UBXN1 CCNA1 SIGIRR ARK2N CAPN13 SNRPN RBX1 DPP7 RDH5 LST1 CGNL1 CLASRP RAD50 ZNF189 EPM2AIP1 ANKRD18A DECR2 ARPC5L SNCB RALGDS SETDB2 CRMP1 PTGFRN INHBC JAM3 FBXW7 USP47 PCDHGC3 R3HCC1 ZSCAN20 ARSF CKAP5 SPATC1 CGRRF1 EFNA4 CBL GPCPD1 EHBP1L1 NFATC2 RND3 NACA CASKIN1 SETD4 AMZ1 SEZ6L2 NHSL2 ARRDC1 CITED4 ATP6V1E1 TAGAP RYR1 SNX18 PLEKHG2 SYT1 TICAM2 PTCHD1 TNRC6C

Column: media-4.xlsx-Random_Subsets-Set_8
Genes (2276): PCDHA10 CABP1 GTF2F2 CEP170 SLC7A7 IRAK1BP1 SLC39A10 UIMC1 PDE8A PELP1 NRP2 CPNE6 PGAP2 CYP26A1 TRPM6 EIF3K CHRNA1 PCBP4 MAP7D2 TXNDC16 GRIK2 F13A1 ZNF320 CDCA8 AQP9 LRFN4 NSD1 SPINK2 ARL11 CCL2 KLHL2 PLEKHO1 TGFBR1 IFT81 CES5A UCK2 EIF3I ARMC8 ALKBH3 TEAD2 SLCO2B1 STARD5 NOXA1 CD58 PIN1 GRM3 WNT3 CLASP2 FMO5 TINAG PCNP RBP5 OSTM1 FAM76A PTH1R PDLIM2 ZNF777 ADAMTS10 SGMS1 CDR2L SLC5A12 CAPZA2 NUAK1 ATP1B3 IGDCC4 EXOSC1 BTG4 KIRREL3 PADI2 SUMO3 TM9SF1 CORO2A P4HA3 RFWD3 MON2 CALD1 SRGAP3 RORA ARFIP2 AFF3 SLC7A6 RNF135 CRELD1 AIDA CD33 CNP KANK1 ABCA2 ARSD FXR2 CD180 NF1 HSPA2 HCN4 RABIF DYNLRB2 RAB36 ZMIZ1 ZBTB25 FBXL13 WHR1 ZNF362 ZNF821 CHD3 SDS MYO10 C11orf71 HELLS SPATA3 AANAT GMFG C3orf18 IRF5 CEP250 ULK1 PLEKHA5 ZBTB34 LATS2 RNF150 ATG13 CNTNAP5 BACE1 LYPD6B HS1BP3 METTL2B SRD5A3 DIRAS1 LASP1 RTN2 BNIP1 PIM1 TPRG1L ZBTB20 TMTC1 PTCH1 ARHGEF18 SLC12A8 S1PR3 EIF4E1B ARL1 NAGLU COL8A2 TMEM170B GDI2 ORAI3 CLIP2 CHRNB1 SYT13 DAZAP2 ST6GALNAC6 PTP4A3 HDAC10 KCNQ5 MED23 TCIRG1 RPRD1B DACH1 TLR8 HSF5 PROM1 AQP5 UTRN ZNF207 GEMIN6 TRAPPC10 PTTG1IP CYTH4 ANGPTL5 TMEM81 CEP63 MPRIP HAPLN4 CHPF RRP12 SFTPD CHURC1 SERPINI1 MYH11 PHF11 ACSS2 ELOVL5 HSPB8 ESRRB RPP21 FIGNL1 CBR1 NFKB2 PPP1R3B VPS37C FAM110C UHRF2 GPR3 TPM1 PAOX PFDN4 PDPN TOM1L2 APOC4 ADPGK CCNT1 SF1 CYB5R1 PTPRG QRICH1 DOK4 NBPF10 SIAH1 ERCC3 ZBTB46 KCNJ2 PIP5K1A ABCB4 TMEM184B DRC11 BRAP HDAC1 LDB3 NUDT10 FAT1 KLHL3 C21orf58 TRIB1 ARPC1A FOXG1 NEIL2 IPO13 ZFHX2 SKP1 PPIP5K1 DRD4 KNCN LSM4 AP2S1 NKAIN4 PPP1R16B RECK CDH2 NARF S100A11 KLHL32 ARID3B CRHBP SON ARL6 PRRX1 LCORL LIMS1 LRTOMT REST PDE4D ABHD14A CCND2 RNF216 ANKRD13D USP33 KCNK13 MOSPD3 OPLAH EVI2A ZC3H13 PTK7 CNTFR TICAM2 RAD54L CUEDC1 EPM2A OLFM3 EZR RPN1 KDELR1 HMOX2 NAP1L2 NUDT16L1 PIK3CD ARHGAP42 DHX9 SLC27A1 PNCK RBM17 HEYL CMIP RAB11A TALDO1 GPR108 HPS6 ADRA1D R3HDM2 LRGUK ITPRIPL2 PLIN5 BNIPL CSNK1E MYO1D HNF4A ROR1 SMAD3 CCDC28B VMO1 CTNNA2 GABRA1 CRTC1 ARPC5L TMEM161A TPD52L1 F2RL1 ARHGAP5 ZFYVE28 YTHDC2 ZNF709 SBF2 PIGP GABPB2 ST3GAL4 NUP88 PSMB7 MAP2K4 ARHGAP8 SLC39A13 ANP32E SH3BP1 ZNF623 KIDINS220 LRRC3B STAT6 CSF1 ASB6 AHNAK KLHL1 PGBD1 CERK ZDHHC2 INO80D FZD9 PHACTR3 LBH GMIP POU2F1 SAR1A LARP6 TACC1 COBL SLC4A2 NDRG3 IGFL4 LAMC1 PLAA GNA15 PRRG3 FAHD2B ANKRD11 CASD1 ZNF382 HMGB1 RRP7A VPS33B RNF220 CYP4X1 RASAL1 ANXA11 CCDC159 DUSP1 PLA2G15 COL5A2 AZU1 ZSCAN18 TRAK1 SPOP GDF15 GXYLT1 GTSE1 PDE10A C1orf198 ZNF516 PCDHB6 TTC23 DPYD STAT3 MAL2 ANKRD16 MTR SLC13A5 TPM3 PRSS55 MFHAS1 OVOL2 EPHA2 CLOCK ATP8B4 SYT5 MLLT6 CELA2A ZNF283 RTN4 COPS3 RAB13 ZCCHC14 PTP4A2 NOVA2 ZNF415 KLHL24 GCH1 EGF TBCK GANAB HTR2A PLEKHA1 RIT2 C1orf122 FBXL18 LHFPL5 TMED9 SPTBN4 YPEL4 AKR7A3 LOXHD1 NRCAM CDK5 PJA1 CORO2B RFPL2 RGS9 LPAR3 ARVCF EGFR RWDD1 WNT9B METTL3 XTBD1 LSM6 ZNF800 PIERCE1 DIO2 GON4L VMA21 TBC1D7 DNHD1 NCKAP5L SEMA4C SATB1 VPS53 AGAP9 NAA40 MAZ SLC7A10 NLK RNF187 S100Z EYA3 IQCB1 FGD3 ZNF526 LGR5 SMARCE1 RASSF2 BCL7A MCF2L2 SLC6A7 TNFRSF6B MFAP3 FLT3LG TAF5L C1orf174 WDR6 ELF4 SLC9A1 PITPNC1 TBC1D12 ACTR6 ZNF665 SF3B4 SULT1C4 COL21A1 FHL3 LFNG CRYL1 USP32 TJP2 DLGAP2 YKT6 FAM78B TNRC18 TGOLN2 CBX6 DCAF17 PRR19 SPRED1 PLCXD3 HS6ST2 NPC2 MYPOP HAGHL ZNF486 FLT1 ITGA7 CA7 ELMOD3 PCGF5 C19orf47 SLC12A2 RBAK GNG7 NFATC2 HINFP EZH1 GATAD2B UBE2S RASA3 TCP11L2 ANXA5 PKIG HMSD MLC1 CALHM2 CMTM4 THY1 GMPR HNRNPL PPP1R3C ZBBX PGAM2 GRB2 FAU TRIM11 SCRN1 POLR3K NRXN2 NKD2 HIF1A TP53BP1 TNFSF14 PAQR4 CSNK1G2 BAZ2B ZNF397 PCDHGC5 TRA2A F11 NINJ1 TBKBP1 DLG5 MKRN1 NKAP PON3 FOXK1 DEK ZNF34 DCLRE1B TRPC4AP BUD31 CCNL2 ZDHHC1 CBX5 LYPD6 NDST4 ENO2 SVOPL TTC23L SAP30BP DENND3 SOX13 SORBS1 ARHGEF6 SMYD2 SDF4 PCDHGB4 CDC42SE1 PACSIN3 MAP3K9 PLK2 MUC1 TSPAN13 MED20 TTLL9 CDH10 ADD2 PTDSS1 RHOH FAM90A1 PPARGC1A PDCD2L NFXL1 TAGAP NXPH3 PKD2L2 PTH2R DUSP2 NAE1 HNF4G DBNDD1 TGIF1 SEMA6A PSMD8 CLEC4G GGNBP2 GARIN1A ACTL6A ATP11C TRIM73 IL17RC TNFSF12 RUSC1 MED13L KCTD10 SGPP2 LHFPL4 CAPN3 SPATA4 STK32B ROBO3 PPIC CSNK1D ROS1 WDR17 USP49 ZNF497 RGS10 RGMA SAMD11 GMCL1 ZDHHC8 PSMB5 IP6K2 PAAF1 TYROBP COL13A1 COMMD5 ZNF273 IL10RA ATE1 DRC4 CDK18 FAM107B CCDC74B WNT7B PRKCD VGF MAK CAPN10 TRIM60 LAMA1 FAM153A AGT HSD17B6 LCAT SLC39A4 KCNH1 PEBP4 TMEM130 PPP1R11 TRAPPC2L SULT4A1 SYCE2 UBR4 CNTN5 EDNRB AP2A2 UNC13A DNAH11 VPS37A CCDC30 CRIM1 TTC5 EIF6 DHRS4L2 MKX DALRD3 RBBP7 MCFD2 OPN4 MLXIPL ZNF384 NLRP12 DGAT2 UCHL1 PI4K2B ARPP19 HNRNPA2B1 ITM2C PAK2 RALBP1 TMEM232 MOCS2 PELI1 HGF ASAP1 SLC9A2 LRRC23 VIPR2 IP6K3 STK11IP SLC30A3 RIMKLA ZNF391 CACNG6 MCTP1 RXRB ZNF184 TMBIM6 ZMYM1 NCALD TMEM125 TPBG TMPRSS9 SPCS2 POU2AF1 DCAF4 LRRC25 SYT2 LRRTM2 RNF130 PRCP TMEM106B IL21R CYP2E1 CAPN8 SYT6 PTPRT NRP1 CDC42EP4 CASP8AP2 WDR5 ZDBF2 AMZ1 SPAG7 ENTPD3 ZNF154 SLC6A11 EMX1 RAI2 CD82 CLDN11 INPP5E MST1R COL12A1 ALOXE3 AWAT1 PDGFC RGL2 CCDC8 CFL2 RUNX2 AP1M1 RIGI ANKRD42 PDGFRB FBN1 ZCWPW1 UBXN10 PPP1R8 MAP2K1 SRCIN1 ADSL KCTD5 FLRT1 PRNP SNX19 LZTFL1 A2M DYNLL1 XKR6 COL25A1 SCN11A CYP2C8 GJA1 IRS2 LPIN3 SIGIRR LPGAT1 TFEB FRK USP36 CHST15 CRB1 SUGT1 ARHGAP31 SHISA9 UBASH3B RTN4RL2 DOCK8 CIB4 EEF1D BRCA1 PLCG1 RHEBL1 NR0B1 ENOX1 NCOA7 DSCAM UBE3A ZNF592 ARPC2 EFHB SPMIP3 PCYOX1L NPAT GAB2 DGKI EGR3 FLRT2 RSPRY1 FLNB FBN3 CLEC12A ALDH1A2 TSC1 MAP6 PTAR1 TMCO4 ZNHIT1 KCNAB3 IGSF8 CA10 TTC39B NAPB TNNC2 B4GALT4 CACNA1E DNASE2 ARHGAP29 S100PBP CNNM2 POLE NECAP2 ANO1 NPM2 BOD1 ACSBG1 VAMP2 PCDH7 FAIM2 XYLB CACNA1D UTP14A GABRA4 CMTM5 MAPT PRDM2 SH3GLB2 BTBD6 RNF26 ANXA9 TRAF4 SEC11A CDCA3 NCOA4 ZMYND19 GLP2R SLC6A13 PPP2R5C EFNA1 CC2D2B RUNX1 PLEKHA3 TPPP LRIG2 CASP2 SPIB USP6NL SLFN11 PCDH9 TMEM47 GRTP1 ATP1A3 TPM4 VRK2 CD44 KCNH2 IGSF5 ESYT3 FGF1 KCNN3 TC2N GABRA5 RIC3 RAVER2 PHC3 DUSP12 FGF12 PRTN3 DCAF10 VIPR1 LRRFIP2 ATP1A1 SORD CACNA2D4 CDO1 CSRNP3 SMOC2 ALG3 SEC16A PPARG RAC1 LRCH4 THOC7 CRTC2 FIBP BTG3 PCBP2 NEFM ARHGEF25 ATP6V1F CATSPERB LLGL2 GAL3ST4 DDIT4 CMBL JRKL SLC35E2B TFAP2C PRLHR LUZP1 PTGR1 RFX1 SLIT1 SLC12A4 BBS10 ATP6AP2 PODXL2 TPCN1 SF3B1 NAV2 ZNF195 LUC7L PARP10 FCGRT ALDH16A1 PLTP EIF4EBP1 EML1 SLC29A4 NLGN1 LYL1 DROSHA MAPK3 RLBP1 CDK19 EI24 EIF3B NOX4 XYLT2 PSD DDX54 ASB1 SLC1A3 VSIG1 SLCO1C1 TOB1 SLC38A7 PLXNA4 HDAC9 HAUS4 PDXP YJEFN3 MBOAT7 FAM194C AFAP1L2 RIN1 CORO1A SPTBN5 CD300A MFGE8 SLC24A3 NFKBID RALGAPB KDM2B ADAMTS18 LRFN1 KLHL4 DHX16 ADAM28 TSLIG3C HIGD1C TNFRSF8 OSBPL10 RASAL3 NUAK2 SPAG4 UAP1 CRHR2 ARHGEF2 DRD1 ZNF575 ZNF230 PARD6A USP19 GPR17 VOPP1 GALNT14 MAP7D1 PDE4C NF2 SSBP3 KLF16 ARHGAP25 SIRPB2 OLFM2 C1QTNF2 MAPK8IP2 CLP1 MPHOSPH9 NOS2 DNAJC1 REV3L CDH26 SLC35F3 ATP6V1H FAM13C SLCO5A1 RSPH3 LGMN SLC43A1 RAB31 PDZRN4 RBMXL1 TP53RK RFX7 CETN3 CDK17 CRB2 LPCAT2 CDK16 OTUD3 ERCC5 NFKBIZ CEP15 IFNGR2 ADA BEND7 SNRNP200 USP47 DCLK3 CWC15 ABCA7 APH1B NUDT14 DNM1 LCN8 SRXN1 LMAN2L UROD PCGF2 QTMAN PACRG CPNE4 ZBTB48 CDH8 TNFRSF11B CC2D2A ZNF687 REPS1 TMEM50B IL12A MOV10 DAPK3 KCTD13 CRTC3 ARHGEF1 PDZD7 HEY2 GOLGA8A PEX5 TRAF5 SNRNP35 AZIN1 HSPBP1 TMEM213 TMPO CCDC43 GXYLT2 SPRY4 CDR2 FPR3 NPNT NPL ZNF816 FBXL15 EPHA7 NUDT18 DDR2 ARK2N LHX6 CXCL14 CLIC1 AGFG2 LGALS3 RP1L1 SLC15A4 RNASEH2A ERRFI1 MYO18B HIPK4 PYDC1 SLC5A2 FSCN1 GNL1 MVK DORIP1 TLN1 PRSS48 UNC13D CDK5R2 SLC12A7 CHID1 DZIP1L CAPN1 IRF9 TRNP1 CAPZB RASL10A STOML1 CADM4 S100B BAZ1A FLT3 DAPK2 N4BP3 LIG1 PDE6C PLEKHH2 DNAJC12 ZNF215 INPP5B ATG10 COL20A1 CAPG POR NMRAL1 FBLN2 IRF2BP2 BMP1 ARMC9 ATF7IP2 KCNE3 SLC35B4 FBLL1 PHRF1 MXI1 SLCO3A1 JAZF1 ZNF704 GTPBP2 TNFRSF14 RPN2 KCNJ11 MINK1 CNN3 TRIM22 SYTL2 MAD2L2 MLF2 ZBTB43 PCDHGB5 RHOQ PTGIR OR2AG2 ITGB5 AUP1 COL9A2 ATP6V0C KIF3A SLC27A3 CDHR2 RSBN1 P2RX5 SH2D6 ANKRD13A CYB561 REDIC1 ADCY6 PPP2CA BUB1B CELF4 UBE2D2 DTX2 UBL7 ELMO2 GCLC MDFI SMOC1 CACHD1 DNAH17 LMO7 SLC40A1 CMPK1 BCAS1 STK35 RABGGTA PRCD NTSR1 UBE2E1 ST6GALNAC5 MUS81 MYOF SNX13 NUFIP2 TRIM9 CHST6 FHL2 CSE1L PIP5K1C SIN3B C5orf34 ENOPH1 BCR RDH12 SCCPDH FILIP1L RAPGEF2 MATN4 NUP160 C14orf132 ENGASE ARHGDIA SPDYA HOOK2 THRA MARK2 JAGN1 PLP1 ADAM15 SCARB1 RASL10B ADRA1A PM20D2 IL15RA PRPF6 NFX1 ATP2B4 IFT140 WNK2 FBXO17 MPG PICALM SMPD3 DNAJA1 WIF1 SHISA6 TMTC2 POLE3 DIAPH1 WFDC10B RELL2 SH3D19 CD8A THAP11 ALPK3 LDB1 GNG2 PHF19 ANGPTL6 RASGRF2 CHEK2 TTPAL B4GALT2 HACE1 ANLN LY6E ITCH FYN ETS1 CSDE1 HRK PSD3 SIRAL1 NACC1 ANKRD27 ENOSF1 TNFRSF19 CSNK1G1 VCP ZIC4 IP6K1 SCAMP1 TLE2 KCNMB4 FER1L5 PRPF39 KIF17 DSCC1 UCK1 ATP6V0A4 RDM1 PPP2R5D KCNJ10 CRYGA UBXN11 CLEC4A TRPS1 CYFIP2 MBD3 RBFOX1 GAL3ST2 SUMF2 TSNARE1 DOCK9 ARAP2 CCDC28A C1D FRMD4A ELK1 POU6F2 SCOC NMNAT2 ADCYAP1R1 GLRA3 TBC1D16 SNX5 SUPT16H HTR3B EIF5 DEGS2 RBP1 PRKCB TERT MESP2 SLC6A20 PELI2 ACOT12 CELF1 ORC3 ADAM12 IRF2 RAD54B NPY1R SOX6 CKB DUOXA1 ZNF304 CCNYL1 FRA10AC1 RPA1 ACAN BDNF TMEM63A FAM163B TBC1D13 ZSCAN20 PLCH2 CREB3L1 SYT9 TMSB10 NRG4 BEND5 ZBTB37 PSMD14 SOX30 FMN1 FIGN ADISSP KCNV2 C1RL DIAPH3 NME2 NELL2 CKAP4 SNX16 SGTA PAPOLB LMF2 ZFTRAF1 NOP2 NDRG2 KDM5A CENPA ITPKB HPCAL1 F3 MED22 BMP4 SNTA1 PTMA FMNL2 OTUD7B EFCAB10 SVIP FAM53C USE1 DPYSL5 GLT1D1 CDC14A FAM3C KLHDC4 POFUT1 RAB5C BIN1 CHML NUCB1 ZNF770 SCHIP1 FAM193A AGGF1 TOP6BL CNTN3 CLSTN3 SOX2 PLIN3 STXBP6 ARL6IP4 XKR8 GRIP1 RNF212 HNRNPM BFSP2 TMEM219 NEO1 C12orf76 INTS1 NIPAL1 CHAC1 PIKFYVE ZFR2 NRF1 CARD9 PIGN RNF125 TEKT5 SMAP2 AHI1 ZMYND11 FADS1 PABPC1L2A HEATR4 IL4R PHTF1 ZC3H14 DPP7 GNA12 CHST3 PARP15 DEMA1 SEC22C PKN3 SEMA4F CHRM2 NME7 ADAP1 PNO1 LAMA4 KCNK10 GYS1 NFIB PANK1 GPLD1 CBFA2T3 BCL11A PDS5B STT3A TUSC3 HIF1AN TSN IRAK2 POP5 AKIRIN1 TRMT11 PLIN2 CPEB2 ASNSD1 TIPARP COLEC10 TP53I13 SGCE RFC2 TNFAIP8 SH2B3 PIK3C2B TMEM144 ZBP1 RNF14 SNCB THAP2 RILPL2 TRIM23 MAN2A1 ARMC2 TP53TG5 ANKRD28 TAC1 RASSF1 AHCYL2 WWC3 ZNF219 FGF11 USP20 LRP1B DAGLA DHCR24 CD38 HES1 TRIM8 GBP3 PDLIM7 CXCL17 BIRC2 IRAK3 DHX37 ADAM22 COPZ1 HMGXB4 SNX33 NUB1 LPCAT1 RBM4B CUBN RAP1GAP TRANK1 GPATCH1 TNRC6A TOX GPR26 VAMP1 RGS5 FSTL4 CAPN11 PTGES3 ZNF684 GJB2 PELI3 NOP58 SFSWAP ANXA6 TLR10 DPP6 TOP3B SIAH3 POLK C6orf62 DPYSL3 MYRIP ARL15 RNF40 RAPSN GGCX PTPRC C1S KLC2 ZFYVE1 SCN2A MAN1A1 PTGFRN CCND3 MYO5C B3GAT3 ASPHD2 APPBP2 SCAI RAB37 ARMC6 CUX1 DNAJC2 JSRP1 C1orf52 ABTB1 NMD3 ERF NCAPH2 PSMG3 B4GALT1 CEACAM21 MS4A7 MAP3K8 SNX31 PARP16 COL1A1 SSR2 RAB40C POLR3B LONRF3 KEAP1 RALYL RBMS1 RAB33A DENND4A HNRNPC PCDHA13 DPM2 KCNH3 CD164 NUP50 PPARD STK4 ACTL6B PHYHIPL MYO7B RAP1A PHF3 TDRD1 NCOA5 OLFML2B AP3M2 SOBP GLIPR1 SCG3 TTC33 PI4K2A HTATSF1 GOLT1A TMTC4 HYCC2 SLC1A1 ZNF471 PSMD5 SERPINB9 MXD4 PILRA PHACTR1 APOC1 ANKRD26 HS3ST1 ABCC11 GNG3 AAK1 PLCB4 IPCEF1 EDEM3 SGCG AKAP8L TSC22D3 CALCOCO1 LIN7C DNAJB14 BCL11B ATG4C B3GNT2 PNRC1 PDLIM4 AKAP7 ABCG5 ATP2A2 PILRB ANO6 THAP8 ETV1 DAAM2 COL16A1 NXN RGS17 FOXO3 ZDHHC12 PHF20 STAT2 GALNT7 GNS CHST8 LRRC8D DAGLB NOL10 TRDMT1 IFI27L1 SEPHS1 LRP8 B4GALT6 DAAM1 LRTM1 SALL1 SLC75A1 DDX50 LLGL1 SGPP1 FKBP11 HRH3 HCST ZNF555 CAPS ALS2 MTMR3 MYLK4 RHOBTB2 MYLIP FGF14 RGS7 IQUB LGALS1 FZD7 ADAMTSL2 KCNK1 ARF6 TDRD3 SMG1 PAQR6 KCNIP2 MRTO4 NCAPD3 FBXO39 ACOT1 GNA13 GFRA1 MALT1 YTHDF1 MAN1C1 CYP51A1 PROP1 PDGFRA ZNF598 ANKRD33B CCDC88A TPT1 DNAJC13 GFOD2 SH3TC2 EXOSC5 CPXM1 PAFAH1B2 RANGAP1 ZNF655 LMTK2 CHST9 SLMAP GHR HSD11B1L GRIA1 SIDT2 DDX47 POU3F4 NFE2L1 SCUBE3 MCRS1 ERN1 ITGA5 TGFB3 PSMG2 SLC7A3 HHIP CD200R1 TMEM42 CERCAM CRYBB2 FERMT2 NANS GCNT2 SIGLEC14 FBXL7 GNG12 MDP1 SDAD1 EXT2 FAM131A CRYBB1 VRK1 KLKB1 KCNC2 PARD3 YBX2 NMU PSMD2 GALNT10 IL17RE USP43 GBA1 SPRED2 GEMIN8 TRPV1 MYO3B SLC35E1 DSG2 ARG1 OTUB2 PEX2 MTA3 NCS1 LRRC14 GDPD2 PRPF3 FERRY3 HAUS8 DSTN MTUS1 FOXRED2 SLC22A24 ZEB2 PDIA2 OLR1 C1orf56 ANKRD46 BBS7 SLC41A2 LIN7B FNTA FRMD6 MRFAP1L1 MGRN1 NCKAP5 LAIR1 EFNB2 NPTX1 SYMPK C3 OAF TUBA1A FAN1 CACNA1H TFG ARSG AKAP11 FBXO31 FERMT1 COL9A3 PRKD3 DPY19L2 PTGIS GBE1 NRSN1 CHLSN HSBP1 ZNF544 WDR76 ST18 FAM177B TSPYL4 ARIH2 DIRAS3 PPM1F BHLHE40 INTS3 PCDH8 AMPD2 CYGB AP3D1 OCA2 FBXL22 MCHR2 PROCA1 NEK9 FSD2 HLF ZNF205 RBP4 QKI WDR49 AHDC1 UBE2V1 PNMT PRKAA2 DNAJC25 CCDC92 QPCTL TCOF1 ZSWIM3 CPO SCN1A EPHA6 ANKRD9 DPF2 BMAL2 PRDM16 CASP5 RERE OSBPL9 PARVG TLR4 ADAMTS9 CAPN2 KCNB2 SPATA7 LRP5 ZNF76 GPKOW CARD8 DHDDS PIK3R1 PLCB2 SLC30A5 ABL1 TCEA1 ZFYVE21 RGS19 MKRN3 WFDC2 ZNF589 RNFT2 LIN37 SYTL4 SAG C2orf76 AP1G2 LANCL1 GPSM1 FNDC5 SLC2A14 AGPAT2 GTF2I TGFBRAP1 PDE6B MID1IP1 KCNJ12 CNIH2 RFX2 HOMER2 UNC119 MAST3 ZDHHC3 KLHDC8B CAMK2G AGTPBP1 SMYD4 GPR157 DTX3L PTK2 HRH2 EBAG9 MAPK9 CDK3 INO80E P2RY6 PPFIA4 CCDC68 SSU72 GEMIN5 MYADM GNB1 GCLM FRMPD2 ZFYVE19 RCBTB2 FGF9 ITGA2 CENPN DENND5B TUBG2 LIN28B SASS6 WWOX ZNF277 FAM91A1 MICALL2 C6 GLTP FRMD5 ARHGDIG JUP FBLN7 LRIG1 NR1D2 FSIP1 CHSY3 RADIL ANGPTL2 GLI1 WIPF2 TULP2 SPATS1 NEDD4L CCNC OPHN1 GPR155 HVCN1 RCL1 ARMCX5 ADCY2 CHAD GRHL1 EPB41L1 ZNF33B SIRPA WDR27 MRC2 DCAF16 BMAL1 TMEM204 NRIP2 ZDHHC11 C14orf93 TNFRSF1A MYL6 PKN2 ZSCAN12 MS4A4A TP53I11 RBBP4 SPINT1 PCLO SBDS ZNF483 FGF23 PLLP CACNB2 TNFRSF10C MIER3 AKR1E2 MPI BRI3BP SLC1A6 HMGA1 LILRA2 SST CEP57 MED21 AURKA SDR9C7 PRICKLE3 LSM11 DCST2 TMIGD2 ATP10A NCAPG2 TPPP3 CLDN1 ZNF783 CLIP3 ANK1 PSRC1 COG1 RANBP17 CLTC ISG20L2 CLTA CPNE2 CRTAP TMUB1 CAMK2N2 TACC3 CNDP1 IL27RA GALNT2 CPE THADA ZNF282 ADK HYCC1 XPR1 KCNG1 MYLK CHN1 GRIN2A TFE3 MYD88 FBXO21 HSPB1 UNC5C POPDC2 ARPC4 MEGF11 KRT17 PLD4 DERA CMTM6 ANAPC16 RCCD1 RAB11FIP4 BOC LGI2 FNIP1 INO80C RABAC1 SEC63 C20orf203 POLL IFITM2 PALM AGPS NPHS1 C5 RNF123 BFSP1 CD37 SYT7 HP SCD5 ZNF285 PSMD10 UBE2T VSTM2B SNAP23 RBM11 ALKBH2 GORASP1 PCSK5 TMEM229B STRN ACTR3C ITGAM CCT7 DOCK7 MADCAM1 PRDM11 TNFRSF11A MPPED2 TRIM35 SUMF1 AIP PCDHGA7 JUNB DECR2 CRK SDCCAG8 SLC31A2 ATAD2B GOT1 LHFPL2 PHKA1 IZUMO4 KCNJ3 WNT6 AP1B1 CDH6 TGDS AGA FBXW7 ARRB2 ADAM11 TAGLN3 USP37 FAM53A PCSK6 DCHS2 RGL1 MLLT11 WDR82 POGK SH2D5 PCDHGA1 KRI1 COL4A2 PACS1 RANBP6 GGT1 UBP1 TSSK3 ELL RNF157 ZNHIT2 TUBGCP4 NPAS1 FAP ZC3H4 BRF1 PTPRA DLG3 BST2 ZNF233 TRIM6 ZNF625 USP7 POU4F1 SNRPD3 GPR68 MR1 ZNF513 C2CD2L TRIM14 ROBO4 NCOR2 PACSIN2 ADAMTS1 PLOD1 ASS1 SNRPB PCDH20 MPP4 COL4A3 ESR2 MAMSTR IRF7 TMEM150C MAP2K2 TRAF3IP3 PLCB3 POLR2F RTF1 CCT3 KIAA0319 PTCRA GSTO2 INTS10 ABHD3 RPGRIP1L THSD1 ABCC5 RNF182 PAK1 DPEP2 LOXL3 ARHGAP23 FZD3 TUBA4A NPAS2 SPATA6 ZDHHC17 RPTOR PARD3B PIPOX MAP3K12 AHR TSPAN2 CAMTA2 CD69 IQCE CPNE5 KIF3B ASNS SETD3 GARIN5A ANKRD29 CRYM RND3 DRG1 THAP3 SCMH1 S1PR2 PIGZ PTGS1 CHRM1 EHBP1 C1orf74 FUT9 CYB5D2 MCM5 HCFC1 MYO1E STRADB RYR1 CPNE7 DGKA GPSM2 TSSC4 TRPC6 GPRC5C RGS20 NRIP3 ERC1 TRIM59 CCDC6 PYGB USP16 RAB15 DCTN5 ACP2 DDR1 ZNF609 RUNDC1 ZNF521 SCN1B NHLRC1 RIMS3 PBX3 NPR2 DFFB WDR54 EIF2S3 ATAD3C GPD1 SPECC1L ARHGAP21 TMC1 RAPGEF4 DPCD ARHGAP12 DLG2 ST6GALNAC3 ACOX3 BRDT PPP4C FSTL1 BGLAP DUSP19 ATP11A GPR19 KLHL5 RIMKLB TOR1B APLP1 CALCR NAB1 PXDNL AK5 TMEM198 GRIN2B TIGD4 SWAP70 SLC8A3 SLC45A4 CARD11 PPP3R2 UBE2E2 PON2 PACSIN1 MAFG
